Gene lists read by software from the paper's tables and supplementary files (Rummagene). Names were converted to human gene symbols, whatever the organism studied; row order is not kept.

Genes (8): SELENOP, GPX3, DIO3, GPX1, SELENOS, GPX4, SELENOF, DIO2
Column: 12276_2020_Article_408.nxml--Gene
Caption: OA has been explored in a large number of epidemiological and genetic studies (Table **1**)  List of selenoproteins associated with the pathogenesis of arthropathies, KBD and OAGPX1GPX3GPX4DIO2DIO3SELENOFSELENOPSELENOS

Paper: PMC7423502
